Paper: PMC2500154
Source: Rummagene, which extracts columns of genes from supplementary tables. Genes are given as human symbols even where the study used another organism, and not in the table's order.

Column: ijbsv04p0223.nxml--Gene
Caption: 30 dysregulated genes have known roles in neurological and psychiatric diseases. Table **2**  30 Dysregulated Genes in the PTSD DLPFC BA46 and Neuropsychiatric Disorders*Bcl2PPIDAPPMPOCASP4CD59SLC25A6ALDH18A1PDHA1AKR1B1MPSTNDUFS2SURF1ATP5C1SLC1A6VAMP1PECAM1CDH13SPG7CATUCP2HSPA1ACRYABHSPD1PPP2R1BPRKAR2BPRKCDFABP3SERPINA3ESR2
Genes (29): AKR1B1, ALDH18A1, APP, ATP5F1C, CASP4, CAT, CD59, CDH13, CRYAB, ESR2, FABP3, HSPA1A, HSPD1, MPO, MPST, NDUFS2, PDHA1, PECAM1, PPID, PPP2R1B, PRKAR2B, PRKCD, SERPINA3, SLC1A6, SLC25A6, SPG7, SURF1, UCP2, VAMP1
